Paper: PMC10743985
Gene lists read by software from the paper's tables and supplementary files (Rummagene). Names were converted to human gene symbols, whatever the organism studied; row order is not kept.

Column: ijms-24-17294.nxml--Gene
Caption: (GAPDH). The nucleotide sequences of the primers used in this study are listed in **Table 1**  Nucleotide sequences of primers for HCS-2/8CCN2ACANCOL2a1ODCSOX9GAPDHCHSY1CHSY3CSGALNACT1CSGALNACT2
Genes (8): ACAN, CCN2, CHSY1, CHSY3, CSGALNACT1, CSGALNACT2, GAPDH, SOX9
